Paper: PMC12495274
Source: Rummagene, which extracts columns of genes from supplementary tables. Genes are given as human symbols even where the study used another organism, and not in the table's order.

Column: mmc1.pdf-2-Gene_symbol
Genes (28): ATP5F1E, ATP5MC1, ATP5ME, ATP5MF, ATP5MG, COX17, COX5B, COX6C, COX7A2, COX7B, COX7C, COX8A, COXFA4, NDUFA1, NDUFA2, NDUFA7, NDUFB1, NDUFB2, NDUFB6, NDUFB7, NDUFC1, NDUFS4, NDUFS6, NQO2, SLC25A6, UQCRB, UQCRH, UQCRQ

Column: mmc1.pdf-4-NDUFA6
Genes (40): ACAA2, ATP5PD, ATP5PF, ATP5PO, ATP6V0B, ATP6V1F, COX4I1, COX6A1, COX6B1, CYB5A, DECR1, ECI1, ETFB, HSD17B10, MGST3, MPC1, MRPL11, MRPL34, MRPS11, MRPS12, MRPS15, MRPS22, NDUFA3, NDUFAB1, NDUFB3, NDUFB4, NDUFB5, NDUFB8, NDUFS3, NDUFS7, NDUFS8, NDUFV2, POLR2F, SURF1, TIMM10, TIMM13, TIMM17A, TIMM9, UQCR10, UQCR11

Column: mmc1.pdf-5-NDUFC2
Genes (40): ATP5F1C, ATP5F1D, ATP5MC2, ATP5MC3, ATP5PB, ATP6V0E1, ATP6V1D, ATP6V1E1, ATP6V1G1, BDH2, COX7A2L, CYC1, CYCS, ECH1, ETFA, FDX1, FH, GPX4, HTRA2, IDH2, IDH3B, ISCU, MRPL15, MTX2, NDUFA5, NDUFA8, NDUFA9, PDHB, PHB2, PRDX3, SDHB, SLC25A11, SLC25A5, SUCLG1, SUPV3L1, TOMM22, UQCRC1, UQCRFS1, VDAC2, VDAC3

Column: mmc1.pdf-6-COX5A
Genes (40): ACAA1, ACADM, ACAT1, AFG3L2, AIFM1, ATP5F1A, ATP5F1B, ATP6V1C1, ATP6V1H, BAX, COX11, DLD, ECHS1, GRPEL1, HADHA, HCCS, IDH1, IDH3A, IDH3G, LDHA, LDHB, LRPPRC, MAOB, MDH1, MRPL35, MRPS30, NDUFS2, NDUFV1, OAT, PDK4, PHYH, RHOT1, SDHC, SDHD, SLC25A20, SLC25A3, SLC25A4, SUCLA2, TIMM50, UQCRC2

Column: mmc1.pdf-7-OXA1L
Genes (40): ABCB7, ACADSB, ACADVL, ALAS1, ALDH6A1, ATP1B1, ATP6AP1, ATP6V0C, BCKDHA, CASP7, COX15, CS, CYB5R3, DLAT, DLST, ETFDH, GLUD1, GOT2, GPI, HADHB, HSPA9, IMMT, ISCA1, MDH2, MTRF1, MTRR, NDUFS1, NNT, OPA1, PDHA1, PDHX, PDP1, PMPCA, RETSAT, SDHA, SLC25A12, TCIRG1, TIMM8B, TOMM70, VDAC1

Column: mmc1.pdf-8-ACO2
Genes (7): COX10, CPT1A, FXN, MFN2, OGDH, POR, RHOT2

Column: mmc1.pdf-9-Gene_symbol
Genes (29): ACAA2, ACSM3, AUH, BLVRA, BMPR1B, CBR3, CIDEA, CRYZ, DECR1, ECH1, ECI1, ERP29, GSTZ1, H2AZ1, HAO2, HPGD, HSD17B10, IDH3B, IDI1, INMT, LGALS1, LTC4S, MIF, OSTC, PCBD1, PRDX6, PTS, SUCLG1, UROS

Column: mmc1.pdf-10-NTHL1
Genes (40): ACAA1, ACAT2, ADSL, CA6, CBR1, ECHS1, ECI2, FH, FMO1, GABARAPL1, GCDH, GLUL, GPD2, GRHPR, HCCS, HMGCL, HMGCS2, HSD17B11, HSP90AA1, HSPH1, IDH3G, LDHA, MAOA, MCEE, MDH1, MIX23, NBN, NSDHL, ODC1, PDHB, PSME1, RAP1GDS1, RDH11, S100A10, SDHC, SDHD, SMS, UGDH, UROD, VNN1

Column: mmc1.pdf-11-HSDL2
Genes (40): ACADL, ACADM, ACADS, ACADVL, ACOT8, ACSL1, ACSL4, ADIPOR2, ALDH1A1, ALDOA, APEX1, BPHL, CD36, CEL, CPOX, CPT2, CYP1A1, CYP4A22, DLD, ETFDH, FABP1, G0S2, GAD2, HADH, HADHB, HIBCH, HMGCS1, HSD17B4, HSD17B7, IDH1, MDH2, METAP1, MLYCD, PDHA1, PTPRG, SERINC1, SLC22A5, SUCLA2, UBE2L6, YWHAH

Column: mmc1.pdf-12-ALDH9A1
Genes (40): AADAT, ACO2, ACOT2, ACOX1, ACSL5, ACSS1, ADH1C, ADH7, ALDH3A1, ALDH3A2, AOC3, AQP7, BCKDHB, CA2, CA4, CD1D, CPT1A, CRAT, DHCR24, DLST, EHHADH, ELOVL5, ENO2, ENO3, EPHX1, FASN, GAPDHS, GPD1, KMT5A, ME1, MGLL, NCAPH2, PPARA, RDH16, REEP6, RETSAT, SDHA, SUCLG2, TDO2, TP53INP2

Column: mmc1.pdf-14-Gene_symbol
Genes (31): ACAT1, ALDH6A1, ATP5PO, ATP6V1D, BDH2, CASP7, COX7A2, CYB5A, DLD, ECI1, IDH1, IDH2, LDHB, LRPPRC, MAOB, MPC1, MRPS22, MTRF1, NDUFS1, NDUFS4, NNT, NQO2, OPA1, PDHX, PDK4, PRDX3, RETSAT, RHOT1, SUCLA2, SUCLG1, UQCRB

Column: mmc1.pdf-15-ACADM
Genes (40): ACAA1, ACAA2, ACO2, ATP5F1E, ATP5MC1, ATP5PB, ATP5PD, ATP5PF, ATP6V1C1, ATP6V1E1, ATP6V1H, BCKDHA, COX11, COX5B, COX7A2L, COX7C, COXFA4, DLST, ETFA, ETFDH, FH, HSD17B10, HTRA2, ISCA1, MRPL15, MRPL34, MRPS11, NDUFA1, NDUFA5, NDUFA7, NDUFAB1, NDUFB6, NDUFB8, NDUFV2, PDHB, PHYH, RHOT2, SDHB, TOMM70, UQCR10

Column: mmc1.pdf-16-NDUFB5
Genes (40): ABCB7, ACADVL, ATP5F1C, ATP5ME, ATP5MG, COX10, COX15, COX4I1, COX6A1, ETFB, FDX1, GPX4, HADHA, HADHB, HSPA9, IDH3A, IDH3B, IMMT, ISCU, MGST3, MRPL11, MRPL35, MRPS12, MRPS15, MTRR, NDUFA2, NDUFA9, NDUFB3, NDUFB7, NDUFC2, NDUFS7, OAT, PHB2, POLR2F, SLC25A12, SLC25A4, TIMM10, TIMM50, VDAC2, VDAC3

Column: mmc1.pdf-17-ATP5F1B
Genes (40): ACADSB, AFG3L2, ATP5F1A, ATP6V0E1, COX17, COX6B1, CYB5R3, CYC1, CYCS, DLAT, ECHS1, FXN, GLUD1, GPI, IDH3G, LDHA, MDH2, MFN2, NDUFA6, NDUFB4, NDUFC1, NDUFS2, NDUFS3, NDUFS6, NDUFS8, NDUFV1, OGDH, OXA1L, PDHA1, PMPCA, POR, SDHA, SLC25A3, SUPV3L1, SURF1, UQCR11, UQCRC1, UQCRC2, UQCRFS1, VDAC1

Column: mmc1.pdf-18-ATP6V1G1
Genes (40): AIFM1, ALAS1, ATP5F1D, ATP5MC2, ATP5MC3, ATP5MF, ATP6AP1, ATP6V0B, ATP6V0C, ATP6V1F, BAX, COX5A, COX6C, COX7B, COX8A, CPT1A, CS, DECR1, ECH1, GOT2, GRPEL1, MDH1, MRPS30, MTX2, NDUFA3, NDUFA8, NDUFB1, NDUFB2, PDP1, SDHC, SDHD, SLC25A11, SLC25A5, TIMM13, TIMM17A, TIMM8B, TIMM9, TOMM22, UQCRH, UQCRQ

Column: mmc1.pdf-20-Gene_symbol
Genes (31): ACADL, ACOT8, ACSL1, ACSM3, ADH1C, ALDH1A1, BCKDHB, CIDEA, CRYZ, CYP4A22, DHCR24, ECI1, ENO3, FASN, FMO1, GABARAPL1, GAPDHS, GCDH, GLUL, HADH, HMGCS1, HPGD, HSDL2, IDH1, MAOA, MCEE, PRDX6, RETSAT, SUCLA2, SUCLG1, TDO2

Column: mmc1.pdf-21-DLD
Genes (40): ACAA1, ACAA2, ACADM, ACAT2, ACO2, ACSS1, ADH7, ADIPOR2, AOC3, AQP7, AUH, BMPR1B, BPHL, CYP1A1, CYP4A11, DLST, EPHX1, ETFDH, FH, GPD1, GSTZ1, H2AZ1, HIBCH, HSD17B10, HSD17B11, HSD17B4, HSP90AA1, IDH3B, IDI1, ME1, MLYCD, NBN, ODC1, OSTC, PDHB, SERINC1, SLC22A5, SUCLG2, UROS, VNN1

Column: mmc1.pdf-22-HADHB
Genes (40): ACADS, ACADVL, ACOX1, ACSL4, ALDH3A2, ALDH9A1, ALDOA, BLVRA, CA6, CBR1, CBR3, CD36, CEL, CPOX, CPT2, ECHS1, ECI2, EHHADH, ELOVL5, ERP29, FABP1, HAO2, HMGCL, HMGCS2, HSPH1, IDH3G, KMT5A, LDHA, LGALS1, MDH2, METAP1, MGLL, MIF, NSDHL, PDHA1, PPARA, PTPRG, SDHA, TP53INP2, YWHAH

Column: mmc1.pdf-23-NCAPH2
Genes (40): AADAT, ACOT2, ACSL5, ADSL, ALAD, ALDH3A1, APEX1, CA4, CD1D, CPT1A, CRAT, D2HGDH, DECR1, ECH1, ENO2, FABP2, G0S2, GAD2, GPD2, GRHPR, HCCS, HSD17B7, INMT, LTC4S, MDH1, NTHL1, PCBD1, PSME1, PTS, RAP1GDS1, RDH11, RDH16, REEP6, S100A10, SDHC, SDHD, SMS, UBE2L6, UGDH, UROD

Column: mmc1.pdf-25-Gene_symbol
Genes (34): ACAA1, ACAT1, AIFM1, ATP6AP1, ATP6V1H, ECHS1, ETFB, ETFDH, FDX1, GOT2, HCCS, HSD17B10, IDH3B, ISCU, MDH2, MRPS22, MTRR, NDUFA9, NDUFB7, NDUFV1, PDHA1, PDHX, PDP1, PHB2, POLR2F, POR, RETSAT, RHOT2, SLC25A4, SLC25A5, SUCLA2, SUCLG1, UQCRB, UQCRC1

Column: mmc1.pdf-26-ACO2
Genes (40): ACADSB, AFG3L2, ALAS1, ATP5F1A, ATP5MF, ATP5MG, COX10, COX11, COX5B, COX6C, DLD, ETFA, GPI, GRPEL1, HSPA9, IDH3G, IMMT, LDHB, MGST3, MPC1, MRPL35, NDUFA1, NDUFA5, NDUFAB1, NDUFB4, NDUFB5, NDUFC2, NDUFS1, NDUFS4, NDUFS8, NDUFV2, NNT, OAT, OGDH, OXA1L, SDHA, SDHB, TIMM17A, TIMM50, VDAC1

Column: mmc1.pdf-27-MTRF1
Genes (40): ABCB7, ACADM, ATP5MC2, ATP5PB, ATP5PF, ATP6V1D, CASP7, COX15, COX17, COX4I1, COX7A2L, CS, CYC1, DECR1, FH, GLUD1, HADHB, HTRA2, IDH1, LRPPRC, MDH1, MRPS15, NDUFB6, NDUFB8, NDUFS2, NDUFS3, NDUFS6, PDHB, PMPCA, PRDX3, RHOT1, SDHD, SLC25A3, SUPV3L1, TCIRG1, TIMM8B, TOMM70, UQCR11, UQCRH, VDAC2

Column: mmc1.pdf-28-ATP5MC1
Genes (40): ACAA2, ACADVL, ALDH6A1, ATP5F1B, ATP5F1C, ATP5MC3, ATP5PD, ATP5PO, ATP6V0E1, ATP6V1C1, ATP6V1E1, ATP6V1F, ATP6V1G1, BCKDHA, COX5A, COXFA4, CYB5R3, CYCS, DLAT, DLST, ECH1, FXN, HADHA, IDH2, IDH3A, LDHA, MRPS30, NDUFA2, NDUFA6, NDUFB1, NDUFB3, NDUFS7, NQO2, SDHC, SLC25A12, SLC25A6, TIMM9, UQCR10, UQCRC2, UQCRFS1

Column: mmc1.pdf-29-NDUFA7
Genes (29): ATP5F1D, ATP5F1E, ATP6V0B, ATP6V0C, BAX, COX6A1, COX6B1, COX7A2, COX7C, COX8A, CPT1A, GPX4, ISCA1, MFN2, MRPL34, MRPS11, MTX2, NDUFA3, NDUFA8, NDUFB2, NDUFC1, OPA1, PDK4, SLC25A11, SLC25A20, SURF1, TOMM22, UQCRQ, VDAC3

Column: mmc1.pdf-30-Gene_symbol
Genes (7): BLVRA, HADH, IDH3B, MLYCD, RAP1GDS1, RETSAT, UGDH

Column: mmc1.pdf-31-ACSS1
Genes (40): ACAA1, ACAT2, ACO2, ACSL5, ADSL, ALDH1A1, ALDH3A2, ALDOA, APEX1, CPT2, DLD, ECHS1, ENO2, EPHX1, ERP29, ETFDH, GRHPR, HCCS, HIBCH, HMGCL, HSD17B10, HSD17B4, IDH1, IDH3G, IDI1, IL4I1, KMT5A, MDH2, METAP1, MIF, PDHA1, PPARA, RDH11, SDHA, SLC22A5, SUCLA2, SUCLG1, SUCLG2, UBE2L6, UROS

Column: mmc1.pdf-32-DECR1
Genes (39): ACAA2, ACADM, ACADVL, ACSL1, ACSL4, ADIPOR2, ALDH9A1, AUH, BCKDHB, CBR1, CD1D, CD36, CPOX, DLST, ECH1, ECI2, ELOVL5, FH, GPD2, H2AZ1, HADHB, HPGD, HSD17B11, HSDL2, HSP90AA1, HSPH1, LDHA, LGALS1, MDH1, MGLL, NBN, NCAPH2, PDHB, PSME1, S100A10, SDHC, SDHD, SMS, YWHAH

Column: mmc1.pdf-33-VNN1
Genes (19): ACOT8, ACOX1, ALAD, AOC3, CA2, CA4, CPT1A, CRAT, CRYZ, GABARAPL1, GLUL, HMGCS1, HSD17B7, ODC1, OSTC, PRDX6, SERINC1, TP53INP2, UROD

Column: mmc1.pdf-34-Gene_symbol
Genes (17): CALCRL, CCL17, CDKN1A, CLEC5A, CSF3, EBI3, F3, IL15RA, IL6, INHBA, KCNJ2, MET, OSM, SELE, SLC28A2, SLC31A2, SLC4A4

Column: mmc1.pdf-35-CX3CL1
Genes (40): ABCA1, ACVR1B, ACVR2A, BTG2, CCL20, CXCL10, CXCL11, CXCL6, CXCL8, CXCL9, DCBLD2, EIF2AK2, EREG, FZD5, GABBR1, GP1BA, ICOSLG, IFNAR1, IL18RAP, IL1A, IL7R, IRF1, ITGB8, KIF1B, KLF6, LCK, LDLR, MEFV, MSR1, MYC, NDP, NFKB1, NFKBIA, OPRK1, RIPK2, RTP4, SLC7A2, SRI, TLR2, TNFSF10

Column: mmc1.pdf-36-STAB1
Genes (40): ADRM1, ATP2A2, ATP2C1, AXL, CCL2, CCL5, CD40, CD69, CXCR6, GPC3, GPR183, HPN, IFNGR2, IL10RA, IL12B, IL18R1, IRAK2, ITGA5, LTA, MEP1A, MXD1, NAMPT, NOD2, PDE4B, PDPN, PVR, RAF1, RELA, RGS16, ROS1, SCN1B, SELENOS, SELL, SLAMF1, SPHK1, TACR1, TACR3, TAPBP, TLR1, TPBG

Column: mmc1.pdf-37-ABI1
Genes (40): ADM, ADORA2B, AHR, BDKRB1, BEST1, BST2, CCRL2, CD14, CD48, CD70, CHST2, CSF1, EMP3, GCH1, GNAI3, GPR132, HBEGF, HIF1A, HRH1, IL15, IL1R1, KCNMB2, LIF, LYN, MMP14, NLRP3, NMI, P2RX4, P2RX7, PROK2, PSEN1, PTAFR, PTGER2, RASGRP1, RNF144B, SCARF1, SLC11A2, TLR3, TNFAIP6, TNFRSF9

Column: mmc1.pdf-38-SLC1A2
Genes (40): ATP2B1, C3AR1, C5AR1, CCL7, CCR7, CD55, CD82, CMKLR1, CSF3R, CYBB, EDN1, FFAR2, FPR1, HAS2, ICAM1, ICAM4, IFITM1, IL10, IL18, IL1B, IL4R, IRF7, LCP2, LY6E, NMUR1, NPFFR2, OSMR, PCDH7, PIK3R5, PTGER4, PTGIR, PTPRE, RGS1, RHOG, SEMA4D, SLC31A1, TIMP1, TNFRSF1B, TNFSF15, VIP

Column: mmc1.pdf-39-IL2RB
Genes (18): ADGRE1, APLNR, AQP9, CCL22, CCL24, GNA15, ITGB3, KCNA3, LAMP3, LPAR1, MARCO, OLR1, P2RY2, PLAUR, SERPINE1, SGMS2, SLC7A1, TNFSF9

Column: mmc1.pdf-40-Gene_symbol
Genes (18): AGRN, ALDOA, CD44, CHST2, COL5A1, ENO1, GAL3ST1, GPR87, HK2, IL13RA1, IRS2, ME2, PFKP, SDC2, SOX9, TFF3, VCAN, VEGFA

Column: mmc1.pdf-41-CDK1
Genes (40): ALG1, ARPP19, B3GAT3, CHST6, CLDN3, DCN, DDIT4, DLD, DSC2, ENO2, EXT1, GOT2, GUSB, HS2ST1, HSPA5, IER3, IGFBP3, ISG20, LDHA, ME1, MET, MXI1, NANP, NOL3, PGK1, PKM, PKP2, PPIA, RPE, RRAGD, SAP30, SDC3, SRD5A3, TGFA, TGFBI, TKTL1, TPI1, TPST1, TXN, UGP2

Column: mmc1.pdf-42-AK4
Genes (40): ABCB6, ALDH9A1, ANG, B4GALT4, CHPF2, CHST1, CITED2, CLDN9, CTH, CXCR4, EFNA3, ERO1A, FAM162A, FBP2, GALK1, GALK2, GCLC, GYS1, HAX1, HOMER1, IDH1, IDUA, LDHC, MERTK, MIF, MPI, P4HA1, PGLS, PLOD2, PPP2CB, PYGL, RARS1, SDHC, SLC16A3, SLC25A10, SLC25A13, SPAG4, STC1, STC2, XYLT2

Column: mmc1.pdf-43-PGAM1
Genes (40): AKR1A1, ALDH7A1, ANKZF1, CAPN5, CASP6, CENPA, CHST12, CLN6, COG2, COPB2, CYB5A, ECD, EGLN3, EXT2, FKBP4, G6PD, GNPDA1, GPC1, GPC3, KDELR3, LCT, LHPP, MDH2, NSDHL, NT5E, P4HA2, PAM, PC, PGM2, PHKA2, PLOD1, PMM2, POLR3K, PPFIA4, PRPS1, SLC35A3, STMN1, TPBG, VLDLR, ZNF292

Column: mmc1.pdf-44-LHX9
Genes (40): ADORA2B, AK3, ALDOB, ANGPTL4, ARTN, B3GALT6, B3GAT1, B4GALT1, B4GALT2, B4GALT7, BIK, BPNT1, CACNA1H, CHPF, CHST4, DPYSL4, EGFR, FUT8, GAPDHS, GFPT1, GFUS, GLRX, GMPPA, GMPPB, GOT1, GPC4, HDLBP, HMMR, HS6ST2, KIF20A, MDH1, MED24, NDST3, NDUFV3, PFKFB1, PSMC4, PYGB, SLC37A4, SOD1, TALDO1

Column: mmc1.pdf-45-PAXIP1
Genes (17): AGL, AURKA, B3GNT3, DEPDC1, ELF3, GALE, GLCE, GNE, GYS2, KIF2A, MIOX, NASP, PDK3, PGAM2, QSOX1, RBCK1, SDC1

Column: mmc1.pdf-46-Gene_symbol
Genes (19): ACADM, ACADSB, ACAT1, ATP5MC1, BDH2, CYB5R3, DECR1, DLD, ISCA1, LRPPRC, MAOB, MRPS30, NDUFA5, NDUFB5, NNT, OPA1, RETSAT, TIMM9, VDAC1

Column: mmc1.pdf-47-GOT2
Genes (40): ALDH6A1, ATP5PD, ATP6V1C1, ATP6V1D, COX6C, COXFA4, CYCS, DLST, ECHS1, GLUD1, GPI, HADHA, HADHB, HCCS, HSPA9, IDH1, LDHA, MRPL34, MRPL35, NDUFA8, NDUFA9, NDUFB2, NDUFB3, NDUFB8, NDUFS4, NDUFV2, OAT, OXA1L, PDP1, SDHC, SLC25A12, SUCLG1, SUPV3L1, TIMM17A, TIMM50, TIMM8B, TOMM70, UQCRB, UQCRC2, VDAC2

Column: mmc1.pdf-48-RHOT1
Genes (40): ABCB7, ACAA2, AFG3L2, AIFM1, ATP5F1A, ATP5F1C, ATP5F1E, ATP5MC3, ATP5ME, ATP5MG, ATP5PF, ATP6V0B, ATP6V0E1, ATP6V1H, CASP7, COX10, COX11, COX5B, COX7A2, COX7B, CS, GRPEL1, HSD17B10, HTRA2, LDHB, MTRR, NDUFA1, NDUFAB1, NDUFB1, NDUFC2, PDK4, PHYH, PRDX3, SDHB, SDHD, SLC25A3, TIMM13, TOMM22, UQCRH, VDAC3

Column: mmc1.pdf-49-ATP1B1
Genes (40): ACAA1, ATP5F1B, ATP5MF, ATP5PO, ATP6V0C, ATP6V1F, ATP6V1G1, BAX, BCKDHA, COX15, COX4I1, COX6A1, COX6B1, COX7A2L, COX7C, CYB5A, CYC1, ETFB, ETFDH, GPX4, ISCU, MFN2, MPC1, MRPL11, MRPS22, NDUFA2, NDUFA6, NDUFB4, NDUFB6, NDUFS1, NDUFS3, NDUFV1, NQO2, PDHB, PDHX, SLC25A6, SUCLA2, TIMM10, UQCR10, UQCRQ

Column: mmc1.pdf-50-NDUFA7
Genes (40): ATP5F1D, ATP5MC2, ATP5PB, ATP6AP1, ATP6V1E1, COX17, COX5A, COX8A, CPT1A, DLAT, ETFA, FH, IDH3A, IDH3B, IDH3G, IMMT, MDH1, MDH2, MGST3, MRPL15, MRPS11, MRPS12, MRPS15, MTRF1, MTX2, NDUFB7, NDUFC1, NDUFS2, NDUFS6, NDUFS7, PHB2, POLR2F, SDHA, SLC25A20, SLC25A5, SURF1, TCIRG1, UQCR11, UQCRC1, UQCRFS1

Column: mmc1.pdf-51-SLC25A11
Genes (16): ACADVL, ACO2, ALAS1, ECH1, ECI1, FDX1, FXN, IDH2, NDUFA3, NDUFS8, OGDH, PDHA1, PMPCA, POR, RHOT2, SLC25A4

Column: mmc1.pdf-52-Gene_symbol
Genes (20): ACSL1, ADH1C, ALDOA, CRYZ, DECR1, ELOVL5, GLUL, HMGCL, HSD17B11, HSDL2, HSP90AA1, HSPH1, LGALS1, MIX23, NBN, ODC1, RDH16, RETSAT, SERINC1, TP53INP2

Column: mmc1.pdf-53-ACOT8
Genes (40): ACADM, ACSL5, ADIPOR2, ADSL, ALDH3A2, APEX1, BLVRA, BPHL, CA4, CBR3, CD1D, CYP1A1, CYP4A11, DLD, DLST, ECHS1, EHHADH, ENO2, ERP29, GPD2, HADHB, HCCS, IDH1, IDI1, IL4I1, INMT, LDHA, ME1, PCBD1, PPARA, PSME1, PTS, RAP1GDS1, RDH11, S100A10, SMS, SUCLG1, SUCLG2, UBE2L6, YWHAH

Column: mmc1.pdf-54-SDHC
Genes (39): AADAT, ACAA1, ACAA2, ACAT2, ACSL4, ACSM3, ALDH1A1, ALDH9A1, AOC3, AUH, BMPR1B, CD36, CPOX, D2HGDH, ECI2, EPHX1, ETFDH, G0S2, H2AZ1, HADH, HAO2, HIBCH, HMGCS1, HSD17B10, HSD17B4, LTC4S, MAOA, METAP1, MIF, NSDHL, NTHL1, OSTC, PDHB, REEP6, SDHD, SUCLA2, UGDH, UROS, VNN1

Column: mmc1.pdf-55-MDH2
Genes (40): ACADS, ACOX1, ADH7, ALAD, BCKDHB, CA2, CA6, CBR1, CIDEA, CPT1A, CRAT, CYP4A22, ECI1, ENO3, FABP1, FABP2, FASN, FH, FMO1, GABARAPL1, GAD2, GAPDHS, GCDH, GRHPR, GSTZ1, HPGD, HSD17B7, IDH3B, IDH3G, KMT5A, MCEE, MDH1, MGLL, MLYCD, PRDX6, PTPRG, SDHA, SLC22A5, TDO2, UROD

Column: mmc1.pdf-56-ACO2
Genes (14): ACADL, ACADVL, ACOT2, ACSS1, ALDH3A1, AQP7, CEL, CPT2, DHCR24, ECH1, GPD1, HMGCS2, NCAPH2, PDHA1

Column: mmc1.pdf-57-Gene_symbol
Genes (22): BEST1, CCL2, CD40, CD69, CLEC5A, CSF3, CX3CL1, CXCL8, CYBB, GPR183, HIF1A, IL15, IRF7, KLF6, LPAR1, MSR1, NAMPT, NOD2, RGS16, SPHK1, TLR2, TNFSF9

Column: mmc1.pdf-58-C5AR1
Genes (40): ACVR1B, ATP2B1, AXL, BTG2, C3AR1, CALCRL, CCRL2, CD14, CHST2, CMKLR1, CXCL6, DCBLD2, EIF2AK2, EMP3, EREG, F3, GNAI3, GP1BA, HBEGF, ICAM1, IFNGR2, IL10, IL7R, ITGB8, KIF1B, LCP2, MYC, NMUR1, OSM, PCDH7, PDE4B, PLAUR, PTAFR, PTPRE, RGS1, ROS1, RTP4, SEMA4D, TLR1, TNFRSF1B

Column: mmc1.pdf-59-CD82
Genes (40): ABCA1, ABI1, ACVR2A, ADGRE1, AQP9, ATP2A2, ATP2C1, CD48, CD55, CDKN1A, CSF1, CXCL10, CXCL11, CXCL9, FPR1, GCH1, GNA15, HRH1, ICOSLG, IFITM1, IFNAR1, IL18, IL1A, IL1B, IRAK2, LAMP3, LY6E, LYN, MET, MMP14, NDP, NFKB1, NLRP3, NMI, OSMR, RIPK2, SELENOS, SERPINE1, SLC31A1, TIMP1

Column: mmc1.pdf-60-HPN
Genes (40): ADM, BDKRB1, CCR7, CXCR6, EDN1, FZD5, ICAM4, IL10RA, IL15RA, IL18R1, IL1R1, IL4R, ITGA5, KCNJ2, LCK, LIF, MARCO, NFKBIA, OLR1, PDPN, PIK3R5, PSEN1, PTGER2, PTGER4, PTGIR, RELA, RHOG, RNF144B, SCN1B, SELL, SGMS2, SLC11A2, SLC1A2, SLC31A2, SLC7A1, SRI, TACR1, TAPBP, TLR3, TNFSF15

Column: mmc1.pdf-61-PVR
Genes (40): ADORA2B, APLNR, BST2, CCL20, CCL22, CCL24, CCL5, CCL7, CSF3R, FFAR2, GABBR1, GPC3, GPR132, HAS2, IL18RAP, IL6, INHBA, IRF1, ITGB3, KCNA3, LTA, MEFV, MXD1, NPFFR2, P2RX4, P2RX7, P2RY2, PROK2, RAF1, RASGRP1, SCARF1, SLC28A2, SLC7A2, STAB1, TACR3, TNFAIP6, TNFRSF9, TNFSF10, TPBG, VIP

Column: mmc1.pdf-62-SLC4A4
Genes (13): ADRM1, AHR, CCL17, CD70, EBI3, IL12B, IL2RB, KCNMB2, LDLR, MEP1A, OPRK1, SELE, SLAMF1

Column: mmc1.pdf-64-CD19_MS4A1
Genes (5): CD14, CD34, CEACAM3, ITGA2B, NKG7

Column: mmc1.pdf-65-Gene_symbol
Genes (19): ACVR2A, ADGRE1, CALCRL, CCRL2, CD69, GABBR1, GPR132, GPR183, MARCO, MSR1, NAMPT, NDP, P2RY2, RGS1, SEMA4D, SLC7A1, TLR1, TLR3, TNFSF15

Column: mmc1.pdf-66-RGS16
Genes (40): ADM, APLNR, AQP9, ATP2B1, BEST1, BTG2, C5AR1, CCR7, CD40, CD55, CD70, CMKLR1, CYBB, GCH1, GP1BA, GPC3, IL18, IL2RB, IL7R, IRAK2, IRF1, ITGB3, KCNJ2, KCNMB2, LCK, LYN, OLR1, PDPN, PIK3R5, PROK2, PTGER2, RHOG, RNF144B, SCARF1, SLC11A2, SLC1A2, SPHK1, SRI, TAPBP, TPBG

Column: mmc1.pdf-67-TNFRSF1B
Genes (40): ADORA2B, AHR, ATP2A2, AXL, CCL5, CD82, CHST2, CLEC5A, CSF3R, CXCL9, EDN1, EIF2AK2, EREG, HIF1A, HPN, ITGA5, LAMP3, LY6E, MET, MXD1, MYC, NFKB1, NLRP3, NMI, NOD2, PDE4B, PLAUR, PTAFR, PTGER4, PTPRE, RAF1, RASGRP1, RELA, ROS1, SELL, SGMS2, SLAMF1, SLC4A4, STAB1, TNFRSF9

Column: mmc1.pdf-68-ABI1
Genes (40): ACVR1B, ADRM1, ATP2C1, BST2, C3AR1, CD48, CDKN1A, CSF1, CX3CL1, CXCL10, CXCL8, CXCR6, EMP3, F3, FPR1, FZD5, GNA15, GNAI3, HAS2, HRH1, IFITM1, IFNGR2, IL15RA, IL18RAP, IL1B, IL6, IRF7, ITGB8, KIF1B, KLF6, LCP2, MMP14, NFKBIA, OSM, PSEN1, SERPINE1, SLC31A1, SLC31A2, TIMP1, TNFSF10

Column: mmc1.pdf-69-IL12B
Genes (29): ABCA1, CCL2, CD14, CXCL6, DCBLD2, FFAR2, HBEGF, ICAM1, ICAM4, IFNAR1, IL10RA, IL15, IL18R1, IL1R1, IL4R, INHBA, LDLR, LIF, LPAR1, OSMR, P2RX4, P2RX7, PCDH7, PVR, RIPK2, SELE, TLR2, TNFAIP6, TNFSF9

Column: mmc1.pdf-70-Gene_symbol
Genes (7): B4GALT1, CCRL2, CD69, CFLAR, IRS2, KDM6B, SLC2A3

Column: mmc1.pdf-71-GPR183
Genes (40): ACKR3, ATP2B1, B4GALT5, BCL2A1, BTG1, BTG2, CD80, DUSP1, DUSP4, DUSP5, FOSL1, FUT4, GCH1, ID2, IL18, IL23A, IL7R, IRF1, KYNU, NAMPT, NFAT5, OLR1, PER1, PLEK, PLPP3, RIGI, RNF19B, SERPINB2, SERPINB8, SIK1, SLC16A6, SNN, SOD2, SPHK1, STAT5A, TAP1, TGIF1, TRIB1, TRIP10, YRDC

Column: mmc1.pdf-72-BMP2
Genes (40): BIRC2, BTG3, CCL4, CCL5, CLCF1, DNAJB4, DRAM1, EDN1, EGR1, EHD1, EIF1, F2RL1, HES1, IER2, IL6ST, KLF10, KLF4, KLF6, MARCKS, MXD1, MYC, NFKB1, NFKBIE, NR4A1, PDE4B, PDLIM5, PLAUR, PNRC1, PTGER4, PTPRE, RELA, RHOB, SDC4, SPSB1, TNF, TNFAIP2, TNFRSF9, TSC22D1, TUBB2A, ZFP36

Column: mmc1.pdf-73-TANK
Genes (40): AREG, BCL6, BIRC3, CCN1, CCND1, CDKN1A, CEBPB, DENND5A, EFNA1, F3, FOS, IER3, IER5, IFNGR2, IL15RA, IL1B, IL6, JUN, JUNB, KLF2, LITAF, MAFF, MAP2K3, MCL1, NFE2L2, NFKB2, NFKBIA, PHLDA2, PLK2, PPP1R15A, PTGS2, PTX3, REL, SERPINE1, SGK1, SMAD3, SOCS3, SQSTM1, TNIP2, TRAF1

Column: mmc1.pdf-74-ZC3H12A
Genes (40): ATF3, BCL3, BHLHE40, CCL2, CCNL1, CD44, CSF1, CXCL10, CXCL3, DUSP2, ETS2, GADD45A, GADD45B, HBEGF, IFIH1, IFIT2, IL12B, JAG1, KLF9, LAMB3, LDLR, LIF, MSC, NFIL3, NINJ1, PFKFB3, PLAU, PMEPA1, RCAN1, RELB, SAT1, TIPARP, TLR2, TNC, TNFAIP3, TNFAIP8, TNFSF9, TNIP1, VEGFA, ZBTB10

Column: mmc1.pdf-75-CD83
Genes (17): ABCA1, CXCL1, CXCL2, CXCL6, EGR3, FOSB, FOSL2, G0S2, GEM, GFPT2, ICAM1, INHBA, MAP3K8, NR4A2, NR4A3, RIPK2, TNFAIP6

Column: mmc1.pdf-76-Gene_symbol
Genes (19): AHR, APLNR, AXL, CALCRL, CX3CL1, CYBB, GABBR1, GNA15, IL18, LCK, LPAR1, NDP, PTAFR, PTGER2, PTGER4, SCN1B, SEMA4D, SLC4A4, SRI

Column: mmc1.pdf-77-GPC3
Genes (40): ACVR1B, ADORA2B, ATP2A2, C5AR1, CCR7, CD70, CHST2, DCBLD2, EBI3, F3, GNAI3, GP1BA, GPR132, GPR183, HBEGF, HIF1A, HPN, HRH1, ICOSLG, IFNAR1, IFNGR2, IL1R1, IL4R, INHBA, KIF1B, MET, MMP14, MSR1, MYC, OSMR, PCDH7, PTPRE, PVR, RAF1, SELL, SGMS2, SLC28A2, TACR1, TNFRSF1B, TNFSF10

Column: mmc1.pdf-78-IL7R
Genes (40): ABI1, ACVR2A, ADRM1, AQP9, ATP2C1, BST2, CCL20, CD14, CD40, CD55, CD69, CD82, CXCL6, CXCL8, CXCR6, EDN1, EREG, FZD5, ICAM4, IL10, IRAK2, IRF1, ITGB3, ITGB8, LDLR, NPFFR2, OSM, P2RX4, PDE4B, PLAUR, PSEN1, RASGRP1, RHOG, RIPK2, RNF144B, SCARF1, SLC7A1, TAPBP, TNFAIP6, TNFRSF9

Column: mmc1.pdf-79-CSF1
Genes (40): ADM, ATP2B1, BDKRB1, BTG2, CCL7, CLEC5A, CSF3R, CXCL10, EMP3, FPR1, GCH1, HAS2, IL12B, IL15, KCNJ2, KLF6, LCP2, LIF, LTA, LY6E, LYN, MEFV, NAMPT, NFKBIA, NLRP3, NMI, NOD2, P2RY2, PDPN, PIK3R5, PTGIR, RELA, RGS1, RGS16, RTP4, SELENOS, SERPINE1, SLC31A1, SLC7A2, STAB1

Column: mmc1.pdf-80-TNFSF9
Genes (40): ABCA1, BEST1, C3AR1, CCL2, CCL5, CCRL2, CDKN1A, CMKLR1, CSF3, CXCL11, EIF2AK2, ICAM1, IFITM1, IL10RA, IL15RA, IL18R1, IL18RAP, IL1A, IL1B, IL2RB, IL6, IRF7, ITGA5, KCNMB2, LAMP3, MARCO, MXD1, NFKB1, P2RX7, ROS1, SLC11A2, SPHK1, TACR3, TIMP1, TLR1, TLR2, TLR3, TNFSF15, TPBG, VIP

Column: mmc1.pdf-82-Gene_symbol
Genes (34): B4GALT5, BCL3, BMP2, CEBPD, CLCF1, DUSP2, DUSP4, FJX1, GADD45B, HBEGF, ID2, IER2, IFNGR2, IL18, JAG1, JUN, JUNB, KDM6B, KLF2, MARCKS, MYC, PER1, PFKFB3, PHLDA2, PLK2, PTGER4, RHOB, SNN, SOCS3, SPSB1, TNFAIP8, TRIP10, TUBB2A, ZBTB10

Column: mmc1.pdf-83-SGK1
Genes (40): B4GALT1, BTG3, CCL4, CCN1, EFNA1, EGR1, EHD1, F2RL1, F3, FOS, FOSB, FOSL1, FOSL2, GPR183, HES1, ICOSLG, IER3, IL7R, INHBA, KLF4, LAMB3, MAP2K3, MCL1, NR4A1, PDLIM5, PHLDA1, PLAU, PMEPA1, PTPRE, SDC4, SLC16A6, SLC2A3, TIPARP, TNC, TNF, TNFAIP2, TNIP2, TSC22D1, YRDC, ZFP36

Column: mmc1.pdf-84-BHLHE40
Genes (40): ATF3, BCL2A1, BCL6, BIRC2, BIRC3, BTG1, CCL20, CCND1, CD44, CD69, CD80, CFLAR, CSF2, CXCL2, CXCL6, DNAJB4, DUSP1, DUSP5, EDN1, G0S2, IL23A, KLF10, KLF9, LDLR, NFAT5, NR4A3, PANX1, PLAUR, PNRC1, RCAN1, RELB, RIPK2, SLC2A6, SMAD3, STAT5A, TANK, TNFAIP6, TNIP1, TRAF1, TRIB1

Column: mmc1.pdf-85-PDE4B
Genes (40): ATP2B1, BTG2, CCNL1, CSF1, CXCL1, CXCL10, CXCL3, EGR2, EGR3, EIF1, ETS2, FUT4, IER5, IL12B, IRF1, KLF6, LIF, LITAF, MAFF, MAP3K8, NAMPT, NFE2L2, NFIL3, NFKB2, NFKBIA, NFKBIE, NINJ1, NR4A2, PLEK, PLPP3, REL, RELA, SAT1, SERPINB2, SOD2, TGIF1, TNFAIP3, TNFRSF9, VEGFA, ZC3H12A

Column: mmc1.pdf-86-GFPT2
Genes (40): ABCA1, ACKR3, AREG, CCL2, CCL5, CCRL2, CD83, CDKN1A, CEBPB, CXCL11, DENND5A, DRAM1, GADD45A, GCH1, GEM, ICAM1, IFIH1, IFIT2, IL15RA, IL1A, IL1B, IL6, IL6ST, IRS2, KYNU, MSC, MXD1, NFKB1, OLR1, PPP1R15A, PTGS2, PTX3, RIGI, RNF19B, SERPINB8, SERPINE1, SPHK1, TAP1, TLR2, TNFSF9

Column: mmc1.pdf-88-Gene_symbol
Genes (36): APLNR, ATP2A2, CCL22, CCL24, CCR7, CCRL2, CD40, CDKN1A, CHST2, CMKLR1, CSF1, CXCL9, FZD5, GABBR1, HAS2, ICOSLG, IL15RA, IL2RB, ITGB3, KCNMB2, LCK, LPAR1, LTA, NDP, P2RY2, PTGIR, RGS16, SLC11A2, SLC1A2, SLC28A2, SLC31A1, SLC4A4, SLC7A1, TACR1, TNFSF9, VIP

Column: mmc1.pdf-89-SEMA4D
Genes (40): ACVR2A, ADGRE1, AHR, ATP2C1, AXL, BDKRB1, C3AR1, CALCRL, CCL17, CCL2, CCL7, CD70, CLEC5A, CSF3, CXCR6, EDN1, GCH1, GP1BA, IL10RA, IL15, IL1A, IL7R, IRAK2, ITGA5, LDLR, MYC, NFKB1, NLRP3, NMUR1, P2RX4, P2RX7, PTGER4, PVR, RASGRP1, RELA, SCN1B, SGMS2, SLAMF1, STAB1, TACR3

Column: mmc1.pdf-90-RIPK2
Genes (40): ABCA1, ACVR1B, ADORA2B, ATP2B1, BTG2, CCL20, CXCL11, CYBB, EIF2AK2, EREG, F3, GNA15, GPR183, HBEGF, HRH1, ICAM4, IL1R1, INHBA, KCNA3, KIF1B, LAMP3, MARCO, MEFV, MEP1A, MSR1, NOD2, NPFFR2, OLR1, PIK3R5, PSEN1, PTAFR, RAF1, RGS1, SELENOS, SLC31A2, SRI, TAPBP, TNFRSF1B, TNFRSF9, TNFSF15

Column: mmc1.pdf-91-LCP2
Genes (40): ABI1, CD48, CSF3R, CX3CL1, CXCL6, DCBLD2, EBI3, EMP3, GNAI3, HIF1A, HPN, IFNAR1, IFNGR2, IL10, IL18, IL18R1, IL4R, IRF1, ITGB8, KCNJ2, KLF6, LIF, LY6E, LYN, MET, MMP14, MXD1, OSMR, PCDH7, PDE4B, PDPN, PLAUR, PTGER2, PTPRE, RNF144B, RTP4, SELL, SPHK1, TIMP1, TLR2

Column: mmc1.pdf-92-TLR1
Genes (40): ADM, ADRM1, AQP9, BEST1, BST2, C5AR1, CCL5, CD14, CD55, CD69, CD82, CXCL10, CXCL8, FFAR2, FPR1, GPC3, GPR132, ICAM1, IFITM1, IL12B, IL18RAP, IL1B, IL6, IRF7, NAMPT, NFKBIA, NMI, OPRK1, OSM, PROK2, RHOG, ROS1, SCARF1, SELE, SERPINE1, SLC7A2, TLR3, TNFAIP6, TNFSF10, TPBG

Column: mmc1.pdf-93-Gene_symbol
Genes (38): ACKR3, BIRC2, BTG3, CCRL2, CD83, CDKN1A, CSF1, CSF2, DNAJB4, EGR1, EGR3, FJX1, FOSB, FOSL1, FUT4, ICOSLG, IL15RA, IL1A, IL7R, LAMB3, MAP2K3, MYC, NR4A1, NR4A3, PER1, PMEPA1, PTGER4, RELA, SIK1, SMAD3, SPSB1, TNFSF9, TRAF1, TRIP10, TSC22D1, TUBB2A, YRDC, ZBTB10

Column: mmc1.pdf-94-CD44
Genes (40): B4GALT1, B4GALT5, BIRC3, CCL2, CCND1, CLCF1, DENND5A, EDN1, EFNA1, EGR2, EIF1, F3, FOS, FOSL2, G0S2, GADD45A, GCH1, HES1, ID2, IER5, IL23A, IL6ST, KYNU, LDLR, MAP3K8, NFAT5, NFKB1, OLR1, PANX1, PTX3, RCAN1, REL, RIPK2, SERPINB8, SNN, SQSTM1, STAT5A, TANK, TNFAIP8, ZC3H12A

Column: mmc1.pdf-95-BHLHE40
Genes (40): ABCA1, AREG, ATP2B1, BTG1, BTG2, CCL20, CD80, CFLAR, CXCL11, CXCL3, CXCL6, DRAM1, DUSP2, GPR183, HBEGF, IL18, INHBA, IRS2, JAG1, JUN, KDM6B, KLF4, KLF9, MCL1, NFKBIE, NR4A2, PDLIM5, PLPP3, PNRC1, PTPRE, RIGI, RNF19B, SGK1, TGIF1, TIPARP, TNC, TNFAIP2, TNFAIP3, TNFRSF9, TNIP1

Column: mmc1.pdf-96-ETS2
Genes (40): BCL6, BMP2, CCL4, CCN1, CCNL1, CXCL2, DUSP4, DUSP5, EHD1, F2RL1, GEM, IFIH1, IFNGR2, IRF1, KLF10, KLF2, KLF6, LIF, MARCKS, MXD1, NFE2L2, NFKB2, PDE4B, PFKFB3, PLAU, PLAUR, PLEK, PLK2, PPP1R15A, PTGS2, RELB, RHOB, SLC16A6, SOD2, SPHK1, TLR2, TNIP2, TRIB1, VEGFA, ZFP36

Column: mmc1.pdf-97-ICAM1
Genes (38): ATF3, BCL2A1, BCL3, CCL5, CD69, CEBPB, CEBPD, CXCL1, CXCL10, DUSP1, GADD45B, GFPT2, IER2, IER3, IFIT2, IL12B, IL1B, IL6, JUNB, LITAF, MAFF, MSC, NAMPT, NFIL3, NFKBIA, NINJ1, PHLDA1, PHLDA2, SAT1, SDC4, SERPINB2, SERPINE1, SLC2A3, SLC2A6, SOCS3, TAP1, TNF, TNFAIP6
